Gene lists read by software from the paper's tables and supplementary files (Rummagene). Names were converted to human gene symbols, whatever the organism studied; row order is not kept.

Genes (7): ENOX1, RPS6KA2, ARFIP1, PPP2R5C, CACNA1E, RAD23B, INPP5A
Column: ppat.1009447.s005.xlsx-Sheet1-Unnamed_2
Caption: footprinted at three, one, and three genes, respectively, in the human reference genome Hg38 (**S4 Table**)  Validated SZF1-binding sites with 12 contiguous nts predicted or footprinted on the human genome.SZF1 binding sites within the EBV genome were mapped to the human genome with the requirement of 12 contiguous nucleotides sharing 100% identity. Neighboring genes within 100 kb of the potential binding sites, with the potential to be regulated via SZF1 binding, are shown. Sites with validated presence in peak-pair sequences, i.e. footprints determined from the SZF1 ChIP-exo data for each condition (untreated [U], refractory [R], or lytic [L]) are also shown.(XLSX)  Click here for additional data file

Paper: PMC8007004
